Paper: PMC12201949
Source: Rummagene, which extracts columns of genes from supplementary tables. Genes are given as human symbols even where the study used another organism, and not in the table's order.

Column: elife-96157-supp1.xlsx-Droplet_Proteins-Gene_Symbol
Genes (557): PSMB7 SCFD1 NUCLEOLIN IQGAP1 PFAS NSF COPG1 PTBP1 PLS3 PDCD6IP MYH9 HPRT1 HTATSF1 GARS1 YWHAQ HNRNPA3 AHCY ALB LTA4H HUWE1 RUVBL1 KPNB1 PDHB TMED10 MOV10 AP1B1 MOGS MTREX RPS15A FXR2 CPT2 OAT FLNB TMEM109 AGPS SRP68 HNRNPM SAR1A PSMA6 DDX46 ETFB IGF2BP2 PTK2B EIF2S3 ATIC RPA1 HADHA HK1 TARDBP XPO1 TIMM50 ATP1A1 VCL ALDH7A1 RNH1 ATXN10 ACTR1A EIF3B RAB1A ALDH9A1 HNRNPR IGF2BP3 CAD CKAP4 COL1A2 CA2 ESYT1 VDAC2 PSMD13 MTAP VPS26A RPS9 FKBP4 NUDC XRN2 TCP1 MAT2A HDLBP LRRC40 NME2 PYGL SORD PRKAR2A MYO1E PRMT1 G3BP1 EPRS1 QARS1 SNX2 NSUN2 GSTO1 GTF2I NUMA1 SMC2 DHX15 MCCC2 RECQL PSMD1 EIF4G1 FSCN1 PSMB1 TLN1 MRI1 TRIM28 SRP72 KCTD12 SUB1 DNAAF5 ATP5F1B GEMIN5 KIF11 CDC73 CFL1 UQCRC2 PSMD3 CDC5L RPL3 SF3B1 ERLIN1 RPL34 TMEM33 ZC3HAV1 PSMD6 MCM5 NMT1 FDPS RPN2 ANXA7 EIF3CL LARP1 CTBP2 TPR ARF3 TIA1 RBM14 SSBP1 ACTR2 ANXA2 GTPBP4 DYNC1H1 GDI1 IPO4 RO60 CRKL PDHA1 HSPH1 PFKP APMAP PGK1 ADAR PSMD12 TRMT1 HNRNPL SRRM2 ACOT7 KIF2A PSPC1 ELAVL1 COPB2 NASP EMD AP1G1 DDX54 MDH2 ATP5F1C POR HNRNPD P4HB PSMB6 VARS1 KPNA2 USP7 ABCF2 SNRNP70 POP1 PFKL PPP2R1A STIP1 PFKM PDIA6 DDX19A CIP2A EFTUD2 HDAC1 MCM7 MCM3 PSMD2 TKT DNMT1 TXNDC5 STOML2 YWHAE TSR1 PMPCA UNC45A ALDH18A1 EIF4G2 CLPB RPL22 BCAR1 TCOF1 AK2 SRRT ABCD3 NAP1L4 IARS1 NUDT21 UBA1 TRMT10C SBDS CSTF3 RRBP1 SEPTIN7 VAT1 GART ENAH PRPF19 POLD1 DDX6 CUL2 KARS1 LARS1 SF3B3 MDH1 CCT2 COPB1 EIF4A1 RPL9 TMX1 ANKFY1 TBL2 CAND1 U2AF2 DIS3 RFC5 NUP93 PSMA7 RPS26 AFDN RPS25 PRDX4 PXN DRG1 ATP6V1B2 EIF3G KIF5B AIFM1 EIF5B MCM6 RSL1D1 SEC23A MDN1 EEF1B2 PSAT1 RANBP2 DARS2 RBM10 PDIA4 SPTBN1 TOMM70 XPO7 SEC24C NONO SF3B2 FUBP1 SYNCRIP RPS7 DCTN1 PRKDC CTPS1 PDIA3 RPL12 HNRNPF PGM1 GSTP1 DHTKD1 ABCE1 BUB3 SRPRB SSB EEF1D ACAT1 XRCC5 TARS1 IGF2BP1 UBAP2L CLTC UQCRC1 PGAM1 PCBP2 RPA2 SLC3A2 DHX30 ACO2 RPL5 CCT8 MARS1 YTHDF2 RFC2 TIMM44 KHDRBS1 SFPQ NDUFS2 LRRC59 RAD50 HSPA4 LETM1 TP53 RBM4B COPA FAM50A AP1M1 RPS5 COPS4 SHMT2 HNRNPH1 SEPTIN9 HAT1 RPL13A PEBP1 H2AC4 PYCR1 SNRPA1 SEC23B KHSRP RANGAP1 CYFIP1 ACSL3 USP9X MCM2 STRAP TLE3 SF3A1 PSMC1 ARCN1 DYNC1I2 GOT1 EIF4A3 EIF3F RPL24 SEPTIN11 HNRNPA2B1 ERP44 DLAT TARS2 DNAJC7 YARS1 RARS1 GANAB PTPN11 RPS3A HNRNPAB FAF2 MCM4 EIF2S2 NDUFS1 PRRC2C SRSF1 PKN3 GPI SNRNP200 CKAP5 GOT2 GLUD1 NCAPG HDHD5 CS CCT3 SUPT5H PTCD3 SMC4 EDC4 MTHFD1L PRPF8 NT5DC2 RUVBL2 IRS4 TES SMC1A STAU1 P3H1 RPS19 DDX3X RFC3 ATP6V1A NCAPD2 FARSB RFC4 TXLNA CCAR2 FANCI ST13 EIF3H OLA1 SRP54 ATP2A2 EIF3E GSPT1 U2AF1 LRPPRC GDI2 GIGYF2 TALDO1 IPO7 NAA15 MATR3 TTLL12 PUF60 GLOD4 ILF2 IMMT OTUB1 H4C1 IBA57 DDX41 KLC1 PMPCB PTK2 MAPK1 CSDE1 RTCB CCT7 DCAKD SMC3 PSMD11 CDK1 HK2 CUL4B PSME3 PNP EEF1G EEF2 PRPF4 IARS2 RPS4X PRDX6 DLD NANS AMOT DDX1 ABCF1 VPS35 PSMA4 DNAJB1 PRPF6 DNAJA3 HNRNPDL IPO11 CLIC1 RCC2 EZR CCT6A FUBP3 DNM2 HADHB HNRNPH3 RBMX LONP1 DNAJA1 AHSA1 DARS1 RPL8 CUL1 RPL4 NOLC1 TMPO PGD ATAD3B PGAM5 EIF2S1 SNRPA PSMA1 UBR4 PA2G4 UPF1 PCNA CDC37 PABPC1 XPO5 FLNA XRCC6 CHCHD3 RPS24 DSP DNAJA2 UBE2M CAPZA1 PSMC4 SEC61A1 CPSF7 ATP5PB RBM26 NOP2 CHD4 PSMB2 RPN1 EIF3D EIF3A UBE2N ETF1 PSMC6 MTHFD1 SERBP1 SLC1A5 SEC22B MAP4 PPIB ADH5 HNRNPA1 CKMT1A SEPTIN2 PSMB5 H2BC17 ATXN2L DDB1 DYNC1LI1 ILF3 CAP1 GEMIN4 PSMC3 ASNS PRPS2 RAB5C EIF3L DDX5 PSMC2 DDX21 NPEPPS SRC VDAC1 USO1 PRIM2 HSD17B10 MTA2 RPL26 PSMC5 PRMT5 SND1 SNX1 PYCR2 DDX42 TNPO1 IMPDH2 RPL10 GCN1 CPSF6 FARSA PDE12 GMPS SRRM1 IPO5 FHL1 PAICS DDX17 HSPA4L MYBBP1A MRPL9

Column: elife-96157-supp1.xlsx-Direct_Interactors-Gene_Symbol
Genes (78): EEF1A1 ACLY SRSF4 RPL6 IARS1 RPL36 EIF3A RPL18 GAPDH PHB2 RPL13 HNRNPM RPS18 CSE1L RPL4 TUBA1A RPL13A HNRNPC RPS6 EEF2 HSPA8 RPS11 PARP1 CCT3 DHX9 BCAR1 RPL7 HSP90AB1 RPL10 HNRNPK TUBB FASN TMEM33 RPL28 HSPA5 CDK1 DDX17 PHB1 RPS9 RPL14 RPL18A MT-CO2 RPS14 PXN PDIA3 HSPA1A RPL26 RPS13 RPS3 SRP68 XPOT LDHB RPS16 RPL9 RPL10A ATP5F1A DSP ATP1A1 PRKDC RPL27A DYNC1H1 HSPD1 PTK2 CKMT1A UBB HSPA9 KPNB1 MYH9 RPN1 RPS8 TRAP1 ATAD3B SLC25A5 RPS27 RPL8 LDHA DDX5 PHGDH
